Paper: PMC8607041
Source: Rummagene, which extracts columns of genes from supplementary tables. Genes are given as human symbols even where the study used another organism, and not in the table's order.

Column: cjh-42-09-782.nxml--靶点
Caption: 目前上市的CAR-T细胞均为自体细胞来源，自体来源的CAR-T细胞存在以下缺陷：①婴幼儿或经过多线治疗的患者难以采集足够数量的外周血T细胞或T细胞功能受损导致其制备的产品质量下降；②由于自体CAR-T细胞不能大规模生产，使用次数及剂量受患者自身情况所限；③自体CAR-T细胞的生产成本较高；④自体CAR-T细胞从采集到回输需要一定的时间，有可能导致患者错过最佳治疗时机；⑤CAR-T产品中易混入患者自身的肿瘤细胞。为此，自体CAR-T细胞的应用受到了限制，而通用型CAR-T细胞将成为这一领域的重要发展方向。2017年至2021年，全球29项通用型CAR-T细胞治疗临床试验已开始进行，临床试验数目逐年扩增（**表1**  通用型CAR-T细胞治疗临床试验a（2017—2021）CD19CD123CD19+CD20/CD22（双靶）CD22BCMACS1CD7CD30CD20
Genes (6): CD19, CD22, CD7, IL3RA, TNFRSF17, TNFRSF8
